Paper: PMC11692486
Gene lists read by software from the paper's tables and supplementary files (Rummagene). Names were converted to human gene symbols, whatever the organism studied; row order is not kept.

Column: nihms-2009103.nxml-TABLE_1-Near_gene
Genes (14): CBX6, CD36, FAM171A1, FGF1, FOXN3, GDNF, GLS2, GNAI1, GNAT3, HAAO, PHTF2, POU3F2, RASD1, RNFT2

Column: nihms-2009103.nxml-TABLE_2-Near_gene
Genes (20): ARCN1, ATE1, CD83, CTR9, ERCC5, FAT4, FGFR2, GIPR, GPR26, IFT46, INPP4B, IRS1, LCORL, PHLDB1, PMAIP1, SEC16B, TMEM132D, UBE2H, ZNF14, ZNF704

Column: nihms-2009103.nxml-TABLE_3-Near_gene
Genes (20): ANKS1A, C1orf185, CDKN2C, CRMP1, DMRTA2, ECI2, FAM181B, FBLN5, GRM4, HMGA1, KCNRG, KLF12, MOXD1, NOA1, NUDT3, PACSIN1, RPH3AL, RPS10, SMIM29, TRIP11

Column: NIHMS2009103-supplement-Supinfo12.docx-0-Supplementary_Table_S1_Top_loci_associated_with_waist-hip_ratio_WHR_3
Genes (20): ADAMTS9, DRGX, EGFLAM, EPHA7, GJC1, GNAT3, HAAO, HRK, ITGA5, MBTD1, MRPL39, OXSM, PCDH17, PLAC8L1, RPS6KA1, SLC15A4, SOX11, VCL, ZBTB20, ZFAT

Column: NIHMS2009103-supplement-Supinfo12.docx-1-Supplementary_Table_S3_Top_loci_associated_with_waist-hip_ratio_WHR_adjusted_for_BMI_3
Genes (20): ARHGEF10, CD36, CLN8, COXFA4, CTAGE1, EPHA7, GJC1, GLS2, GNAT3, HAAO, HSBP1, MBTD1, MRPL39, OXSM, PCDH17, SLC15A4, SOX11, VCL, ZBTB20, ZFAT

Column: NIHMS2009103-supplement-Supinfo12.docx-2-Supplementary_Table_S5_Meta-analysis_results_for_the_top_loci_associated_with_waist_circumference_3
Genes (20): ARHGEF28, BCAR3, C2CD2, C8orf34, CADM2, DCAF1, DCTD, FOXL1, IFI27L1, LOC112267897, LRP6, MANF, MARVELD1, PTPRZ1, RAD54L2, RBM15B, TMEM132D, TRMT2A, WDFY3, ZNF704

Column: NIHMS2009103-supplement-Supinfo12.docx-3-Supplementary_Table_S6_Top_loci_associated_with_waist_circumference_3
Genes (20): BTNL8, C8orf34, CST2, CST5, EBF1, FAM107B, GGTLC1, IGLL5, IPO9, KRTAP29-1, MAML3, MAP1LC3B2, MARVELD1, RPL26, SATB1, SDK2, SHISA4, SIGLEC12, SMARCA2, SPEG

Column: NIHMS2009103-supplement-Supinfo12.docx-4-Supplementary_Table_S8_Top_loci_associated_with_body_mass_index_BMI_3
Genes (20): AKAP19, C8orf34, CTR9, GPR26, GUCA2B, INPP4B, KRTAP4-3, KRTAP4-4, KRTAP4-5, KRTAP9-2, KRTAP9-6, KRTAP9-7, KRTAP9-8, KRTAP9-9, LCORL, MALRD1, MYOCD, POM121L12, SEC16B, ZNF14

Column: NIHMS2009103-supplement-Supinfo12.docx-5-Supplementary_Table_S10_Top_20_loci_associated_with_height_3
Genes (20): ACAN, AKR1E2, BTBD3, CDKN2C, CTNND2, DCLK1, GFRA2, GRM4, HDGFL2, HMGA1, KLHL29, MGST2, NUDT3, RPH3AL, RPS10, SCYGR5, SMIM29, TAX1BP1, TDRD15, TIAM1

Column: NIHMS2009103-supplement-Supinfo12.docx-6-Supplementary_Table_S12_Female_only_meta-analysis_results_for_the_top_loci_associated_with_waist-to-hip_ratio_WHR_3
Genes (20): ADAMTS9, ATP10A, ATP1B3, CD36, DSCAM, FAM171A1, FGF1, FOXN3, GDNF, GNAI1, GNAT3, HAAO, ITGA6, NWD2, OXSM, RAP1GAP2, RASD1, SLC26A4, ZBTB20, ZC3H11C

Column: NIHMS2009103-supplement-Supinfo12.docx-7-Supplementary_Table_S13_Female_only_meta-analysis_results_for_the_top_loci_associated_with_waist-to-hip_ratio_adjusted_for_BMI_WHRadjBMI_3
Genes (20): AGO2, ATP10A, CD36, COXFA4, FAM171A1, FGF1, FOXN3, GATA5, GDNF, GLS2, GNAI1, GNAT3, HAAO, NWD2, OXSM, PLAC8L1, RASD1, TMEM64, ZBTB20, ZC3H11C

Column: NIHMS2009103-supplement-Supinfo12.docx-8-Supplementary_Table_S14_Female_only_meta-analysis_results_for_the_top_loci_associated_with_BMI_3
Genes (17): CD83, CTR9, DNAH5, GIPR, GPR26, INPP4B, KRTAP4-12, KRTAP4-6, KRTAP9-4, KRTAP9-8, LCORL, LRP6, MAP2K6, RBM46, RNF2, ZNF14, ZNF536

Column: NIHMS2009103-supplement-Supinfo12.docx-9-Supplementary_Table_S15_Female_only_meta-analysis_results_for_the_top_loci_associated_with_height_3
Genes (20): ANKS1A, ATG10, C1orf185, CA10, CDKN2C, ECI2, GFRA2, GRM4, HMGA1, KCNRG, KLF12, MOXD1, NOA1, NUDT3, PACSIN1, RPH3AL, RPS10, SMIM29, TAFA1, TRIP11

Column: NIHMS2009103-supplement-Supinfo12.docx-10-Supplementary_Table_S16_Female_only_meta-analysis_results_for_the_top_loci_associated_with_waist_circumference_3
Genes (20): APOBEC3F, ARHGEF28, ARL4C, C8orf34, FAM171A1, IFI27L1, IPO9, LRP6, MARVELD1, MRLN, PTPRZ1, RANBP3L, SLITRK5, SMARCA2, TLL1, WDFY3, WWC2, ZNF14, ZNF350, ZNF704
